Paper: PMC8642467
Source: Rummagene, which extracts columns of genes from supplementary tables. Genes are given as human symbols even where the study used another organism, and not in the table's order.

Column: 41467_2021_27242_MOESM6_ESM.xlsx-Sheet1-Gene; 41467_2021_27242_MOESM11_ESM.xlsx-Fig2_SupplFig6-Unnamed_1
Caption: in which the gene is mutated (>2%) using log-linear regression (Fig. 2b; Supplementary Data **3**)  Supplementary Dataset 3
Genes (26): KRAS, STK11, CDKN2A, CDH1, SMAD4, FBXW7, NSD1, NFE2L2, KEAP1, ARID2, KIT, PTEN, ARID1A, PBRM1, RB1, ZNF750, RUNX1, NF2, NRAS, BAP1, BRAF, NF1, BRD7, EGFR, SMARCA4, ATRX

Column: 41467_2021_27242_MOESM3_ESM.xlsx-Sheet1-Gene; 41467_2021_27242_MOESM11_ESM.xlsx-SupplFig3-SupplFig3_left_bubble_plot; 41467_2021_27242_MOESM11_ESM.xlsx-SupplFig3-SupplFig3_right_bubble_plot
Caption: In total, interactions between mutations and CNAs were detected for 40 genes (**1**)  Supplementary Dataset 1
Genes (201): HLA-A, RB1, BCOR, ATR, MAP2K4, KDM6A, NF1, RPS6KA3, RXRA, BRD7, CTCF, BAP1, MSH6, LZTR1, CHD4, RNF43, MYH9, EPHA2, SF1, TSC1, PPP6C, RHOA, CUL3, CARD11, SIN3A, ZBTB7B, SOX17, PTMA, NIPBL, SOX9, DNMT3A, TNFAIP3, RET, GNAQ, CD70, BTG2, KANSL1, ERBB3, CDK4, DHX9, CNBD1, ARID5B, ACVR1, EPAS1, PDS5B, SMAD4, B2M, APOB, MAP3K1, FLNA, NCOR1, CHD3, ATF7IP, ELF3, MYD88, TCF7L2, GNA11, GATA3, NOTCH1, FOXA2, CDKN2A, PIK3R2, MEN1, ASXL2, ZNF750, COL5A1, CYLD, MGA, AMER1, INPPL1, NFE2L2, LATS2, PTCH1, FGFR3, BRAF, TSC2, STK11, NPM1, MET, PRKAR1A, TMSB4X, PTPDC1, BRCA1, IDH2, ARID2, RASA1, FOXQ1, RAC1, PIK3CA, KIT, EEF1A1, IDH1, KMT2D, MECOM, FLT3, IL6ST, NSD1, SMC1A, HUWE1, MYCN, SPOP, CASP8, SOS1, ATM, NRAS, PIK3R1, MAPK1, PBRM1, KMT2B, SPTAN1, KRAS, PIM1, LATS1, H1-4, SMARCB1, DICER1, EGFR, FOXA1, ZMYM2, ASXL1, SMARCA4, CSDE1, CDKN1A, ARID1A, AKT1, PLCB4, ZFHX3, MAP3K4, RUNX1, AJUBA, TXNIP, NUP133, VHL, PDGFRA, TGFBR2, CD79B, PCBP1, MTOR, DACH1, GNA13, SETD2, DMD, ERBB2, DIAPH2, KDM5C, GTF2I, U2AF1, MUC6, ZBTB20, FBXW7, PPP2R1A, KEAP1, PTEN, MAP2K1, MAX, RBM10, SCAF4, CTNND1, SMAD2, RFC1, GNAS, CREBBP, CIC, CCND1, FAT1, EIF1AX, CDH1, SPTA1, TBX3, RHOB, ERBB4, CDK12, TP53, DDX3X, CYSLTR2, ALB, ERCC2, ACVR2A, PSIP1, KLF5, ATRX, CTNNB1, HLA-B, TAF1, STAG2, CUL1, TGIF1, ZFP36L2, FGFR2, ZFP36L1, HRAS, APC, FUBP1, TCF12, EP300, CNOT9, SF3B1, ARHGAP35, KMT2C, NF2, AXIN1

Column: 41467_2021_27242_MOESM4_ESM.xlsx-Sheet1-Gene
Caption: and CNA loss–ZNF133 in ovarian cancer—was identified (FDR 10%; Supplementary Fig. 7b; Supplementary Data **2**)  Supplementary Dataset 2
Genes (16): FAT1, MECOM, PTPDC1, CDKN2A, BCOR, ATF7IP, MGA, COL5A1, BRCA1, VHL, NRAS, SMC1A, EGFR, CDH1, PTEN, DACH1

Column: 41467_2021_27242_MOESM8_ESM.xlsx-Sheet1-Gene
Caption: Finally, from 201 tested cancer genes, **6**  Supplementary Dataset 6
Genes (159): ERBB3, FOXA2, MSH6, PBRM1, RUNX1, SPOP, RHOB, MECOM, SF1, TXNIP, U2AF1, TCF7L2, STAG2, APOB, KIT, NF2, PPP2R1A, DNMT3A, CHD3, RET, FBXW7, RASA1, DIAPH2, VHL, IDH2, SF3B1, ATM, PCBP1, TSC2, NRAS, CD70, MYH9, PIK3R1, PLCB4, CASP8, B2M, SIN3A, CDKN1A, GNAQ, TAF1, MAPK1, SCAF4, SOS1, AXIN1, PDGFRA, TP53, LATS1, ZBTB20, IDH1, CDK4, ACVR1, ZFP36L2, AKT1, RPS6KA3, GNA13, CNOT9, ZFP36L1, BRCA1, PSIP1, CARD11, NUP133, KDM5C, ASXL1, DMD, ARID1A, APC, KLF5, SMARCB1, PTCH1, KEAP1, ALB, NSD1, EEF1A1, CD79B, FGFR3, BCOR, CDKN2A, SMC1A, CTCF, MAX, ATR, TSC1, PIK3R2, CIC, RHOA, FGFR2, INPPL1, RAC1, NF1, PRKAR1A, CDK12, IL6ST, CUL3, RFC1, MYD88, EGFR, ZNF750, MTOR, ZBTB7B, TGIF1, RB1, H1-4, NIPBL, NCOR1, FLT3, PPP6C, CDH1, SMARCA4, SPTAN1, MAP2K4, FOXA1, TNFAIP3, EPHA2, RNF43, SMAD4, ARID2, SMAD2, CTNNB1, TCF12, ERBB4, LZTR1, EP300, DICER1, SETD2, FUBP1, KDM6A, EPAS1, MAP2K1, BTG2, ACVR2A, HRAS, CREBBP, CUL1, TGFBR2, GNA11, ERCC2, BRD7, CSDE1, COL5A1, RBM10, TBX3, RXRA, ELF3, SOX9, ERBB2, HUWE1, MEN1, ARID5B, NPM1, GATA3, ATF7IP, ZFHX3, LATS2, CCND1, BRAF, KRAS, CHD4, ATRX, BAP1

Column: 41467_2021_27242_MOESM9_ESM.xlsx-Sheet1-Gene
Caption: when testing for interactions with all types of somatic mutations (original design). In detail, 90.**7**  Supplementary Dataset 7
Genes (182): DIAPH2, NIPBL, ATM, FOXA2, CD70, FOXA1, CSDE1, INPPL1, ELF3, SIN3A, CREBBP, AXIN1, TGFBR2, RUNX1, U2AF1, EP300, PPP6C, CIC, KRAS, RXRA, MAP2K4, AKT1, ZFHX3, TP53, CYSLTR2, NPM1, MGA, PBRM1, MAX, PDS5B, ARID2, PIM1, NF2, DMD, RET, CTCF, CHD3, APOB, TCF12, FBXW7, BRAF, CASP8, LATS2, TMSB4X, KDM5C, CNBD1, CTNND1, RAC1, HRAS, BRD7, CNOT9, APC, DNMT3A, ERBB4, ZBTB20, SMARCA4, LATS1, DHX9, FGFR3, LZTR1, NCOR1, ERBB3, RFC1, GNAQ, TSC1, STK11, GNA11, KDM6A, TAF1, MYCN, NSD1, MYH9, KMT2D, MTOR, SOX17, CARD11, MAP3K1, ASXL1, RB1, ZBTB7B, CDKN2A, PTEN, SF3B1, RPS6KA3, PIK3CA, EIF1AX, NRAS, CUL3, ERBB2, NFE2L2, CD79B, CCND1, CTNNB1, RHOA, KMT2B, SCAF4, KLF5, RASA1, DDX3X, ASXL2, PIK3R1, ARID5B, CUL1, CDH1, ALB, KANSL1, SMAD4, SOX9, NF1, SPOP, ZFP36L2, AMER1, TGIF1, BRCA1, BCOR, NOTCH1, CHD4, GTF2I, AJUBA, CDKN1A, BAP1, PRKAR1A, MAPK1, MEN1, SMC1A, TCF7L2, ATF7IP, ZNF750, MAP2K1, VHL, PCBP1, KMT2C, SETD2, MECOM, ERCC2, TNFAIP3, ARID1A, B2M, PSIP1, MSH6, KEAP1, FLT3, GNAS, RBM10, COL5A1, MUC6, SOS1, HLA-B, EPAS1, BTG2, PTMA, ZFP36L1, ZMYM2, ACVR1, EGFR, HLA-A, FAT1, PTCH1, GATA3, RNF43, FGFR2, RHOB, EPHA2, HUWE1, PLCB4, SPTAN1, SPTA1, PIK3R2, TSC2, DACH1, MET, ATRX, CDK12, H1-4, MYD88, PPP2R1A, STAG2, DICER1, FUBP1, KIT, MAP3K4, ARHGAP35

Column: 41467_2021_27242_MOESM11_ESM.xlsx-Fig1-Fig_1C_Mut-CAN_Loss_left_bubble_plot; 41467_2021_27242_MOESM11_ESM.xlsx-Fig1-Fig_1C_Mut-CNA_Gain_right_bubble_plot; 41467_2021_27242_MOESM11_ESM.xlsx-SupplFig4-SupplFig4
Genes (73): PBRM1, NF1, CDH1, RB1, FAT1, NOTCH1, NFE2L2, SMC1A, SETD2, RAC1, EP300, RHOA, ERBB2, HLA-B, BRCA1, EGFR, CUL3, ARID1A, BRAF, ACVR2A, BRD7, KMT2D, ERBB3, ZNF750, KDM6A, SMARCA4, ATM, CASP8, MAP3K1, NF2, FGFR2, RBM10, CHD4, GNA11, RUNX1, CTNNB1, FOXA1, FBXW7, APC, KANSL1, KLF5, BCOR, KIT, SF3B1, STK11, TGFBR2, PTEN, SMAD4, PIK3CA, SPOP, ATRX, KRAS, RASA1, HRAS, KEAP1, RNF43, ARHGAP35, STAG2, AKT1, IDH2, KMT2C, ARID2, BAP1, IDH1, EPHA2, NSD1, PIK3R1, CDKN2A, TP53, MET, PPP2R1A, LZTR1, NRAS

Column: 41467_2021_27242_MOESM11_ESM.xlsx-SupplFig5-Unnamed_2
Genes (7): BRAF, KRAS, KIT, ATRX, NRAS, EGFR, NFE2L2

Column: 41467_2021_27242_MOESM11_ESM.xlsx-SupplFig7-Unnamed_1
Genes (12): KEAP1, CIC, SETD2, EGFR, TP53, AKT1, SMARCA4, PBRM1, NSD1, NF1, ERBB2, AXIN1

Column: 41467_2021_27242_MOESM11_ESM.xlsx-SupplFig7-Unnamed_10
Genes (24): MGA, SMC1A, CDKN2A, VHL, PTPDC1, FAT1, KIF1A, EGFR, TGFBR2, ATF7IP, DACH1, PTEN, CEBPA, FBXW7, BCOR, MECOM, BRCA1, CDH1, ZNF133, PDGFRA, COL5A1, FGFR2, NRAS, GNAS

Column: 41467_2021_27242_MOESM11_ESM.xlsx-SupplFig9-Unnamed_1
Genes (167): RHOB, DHX9, RET, CCND1, DMD, EGFR, ZFP36L2, POLRMT, STK11, ERCC2, ALB, SIN3A, FOXA1, PIK3R1, ASXL1, CNOT9, PLCG1, ERBB2, FBXW7, NIPBL, KIT, ATRX, TSC1, RBM10, NCOR1, SOS1, GNAQ, CTCF, HLA-A, RB1, BRAF, EIF1AX, CDKN1B, PTPN11, KDM6A, RHOA, ATF7IP, SMC1A, SMARCA4, RASA1, SMARCB1, CHD3, TNFAIP3, CUL3, AMER1, H1-4, NUP93, APOB, EPAS1, MSH6, ACVR1, MAP2K1, TCF7L2, ERBB3, SETD2, AJUBA, ZFHX3, NFE2L2, HUWE1, EPHA2, ZBTB20, MAPK1, PPP2R1A, MTOR, AXIN1, AKT1, FLT3, PSIP1, ZNF133, NSD2, CDK4, IDH1, BAP1, PPP6C, GNAS, RPS6KA3, TP53, RAC1, ACVR2A, TCF12, PBRM1, FAT1, MAP3K4, GNA13, MAP3K1, CEBPA, MAX, STAG2, MET, CDKN1A, ZFP36L1, DNMT3A, NPM1, ARID1A, MED12, ATM, CTNND1, KDM5C, PTCH1, TAF1, GNA11, BRCA1, KMT2D, IDH2, NRAS, KRAS, CASP8, TGFBR2, CTNNB1, GATA3, DICER1, DDX3X, EP300, FUBP1, RXRA, MEN1, SMAD4, RUNX1, SF1, PIK3R2, XPO1, FGFR3, PIK3CA, CREBBP, NOTCH1, HRAS, RNF43, ERBB4, PHF6, MGA, VHL, CDKN2A, KLF5, CHD4, TSC2, MYCN, CDK12, SPOP, SMAD2, CIC, ZNF750, NF1, FGFR2, ATR, KMT2C, SMC3, B2M, MAP2K4, CDH1, ARID2, KEAP1, SOX17, U2AF1, MYD88, EEF1A1, LATS2, RRAS2, INPPL1, NSD1, APC, KMT2B, SF3B1, PTEN, CBFB, CUL1, HLA-B, PDGFRA
